Paper: PMC6336928
Gene lists read by software from the paper's tables and supplementary files (Rummagene). Names were converted to human gene symbols, whatever the organism studied; row order is not kept.

Column: Table_2.xlsx-Sheet1-Table_S2_The_protein_name_and_gene_name_of_all_HXZQ_related_targets
Caption: for HXZQ formula, altogether 48 proteins are identified as its targets, with Supplementary Table **S2**  Click here for additional data file
Genes (47): ACHE, ADRB1, ADRB2, AR, CHRM1, CHRM2, CHRM3, CHRM4, CHRM5, DPP4, DRD1, ESR1, ESR2, F10, F2, F7, GABRA2, GSK3B, HSP90AA1, HTR2A, HTR2C, HTR3A, KCNH2, KDR, LTA4H, MAPK14, NOS2, NOS3, NR3C1, NR3C2, OPRD1, OPRM1, PGR, PIK3CG, PIM1, PNP, PPARD, PPARG, PRKACA, PRSS1, PTGS1, PTGS2, RXRA, RXRB, SCN5A, SLC6A3, SLC6A4
